Paper: PMC10196003
Gene lists read by software from the paper's tables and supplementary files (Rummagene). Names were converted to human gene symbols, whatever the organism studied; row order is not kept.

Column: DataSheet_1.docx-1-Gene
Caption: COPD patients (GOLD stage II) (n=4). Clinical information on the patients is shown in **Table S1**  Click here for additional data file
Genes (39): ACSL1 ALOX5AP APOC1 APOC3 APOE ATP6AP1 ATP6V0B ATP6V0D1 CYBB CYP27A1 FABP3 FABP4 FTH1 FTL GAPDH GPX4 HMOX1 IL3RA KLK15 LAMP1 LAMP2 LIPA LPL MARCO ME1 MT1X OLR1 PLTP PPARG RAC1 RASAL2 RASSF4 RHOA SCD SCP2 SLC3A2 SRA1 TUBA1B UBC

Column: DataSheet_1.docx-2-Cluster_13
Caption: COPD patients (GOLD stage II) (n=4). Clinical information on the patients is shown in **Table S1**  Click here for additional data file
Genes (24): ABCG1 ADISSP AQP3 CCL18 CCR1 CD36 CD59 CES1 CRIP2 FOLR3 HLA-DRB5 INHBA LHFPL2 LPL MGST1 MMP19 NENF NUCB1 NUPR1 PDK4 PSMA7 RNASE1 SCD SDC2

Column: DataSheet_1.docx-2-Cluster_13_1
Caption: COPD patients (GOLD stage II) (n=4). Clinical information on the patients is shown in **Table S1**  Click here for additional data file
Genes (25): ABCC3 ACP2 ACSL1 ARL4A ARRDC4 ATP5PD ATP6V1D CALR CD300C CHMP5 CNIH4 FUCA1 HSP90B1 IFITM3 LY6E LYSET MPHOSPH6 PLEC RMDN3 SERINC2 SLC3A2 SOAT1 TCN2 TFPT YWHAG

Column: DataSheet_1.docx-2-Cluster_13_2
Caption: COPD patients (GOLD stage II) (n=4). Clinical information on the patients is shown in **Table S1**  Click here for additional data file
Genes (25): ABHD5 ACOT7 ALDH1A1 ANAPC11 ARL2 BLOC1S2 CNDP2 COMMD9 COPRS DECR1 EMILIN2 FKBP2 MT-ND2 MTCH2 NME1 NUTF2 POR PPIA QKI SPATS2L STX7 TMBIM1 TMED9 TMSB10 UQCRQ

Column: DataSheet_1.docx-2-Cluster_13_3
Caption: COPD patients (GOLD stage II) (n=4). Clinical information on the patients is shown in **Table S1**  Click here for additional data file
Genes (23): AP2M1 BST2 CALU CD164 CTNNA1 CYSTM1 DYNC1I2 DYNLRB1 FKBP15 FNDC3B GNAI2 GOLIM4 GSTP1 HADHB LAMTOR5 LTAP1 MAN1A1 NDUFB2 PCBD1 SDC4 SELENOH TCF7L2 TGOLN2

Column: DataSheet_1.docx-2-Cluster_14
Caption: COPD patients (GOLD stage II) (n=4). Clinical information on the patients is shown in **Table S1**  Click here for additional data file
Genes (26): A2M ARL8B BCL2A1 CALM2 CCL3L3 CCRL2 CDKN1A CLEC10A CLEC5A CPVL EREG G0S2 HMGN2 ICAM1 IL1B LAT2 MARCKS NFKBIA NINJ1 PHLDA1 PHLDA2 PPIF RGS10 SOD2 STX11 ZYX

Column: DataSheet_1.docx-2-Cluster_14_1
Caption: COPD patients (GOLD stage II) (n=4). Clinical information on the patients is shown in **Table S1**  Click here for additional data file
Genes (26): CALHM6 CD300LF CD58 CLEC12A CLEC4A COTL1 CYFIP1 DRAM2 EGR2 ELOC FGL2 GPX3 IL18 MDH1 NCF4 NR4A1 PPP1R15A SDHD SH3BGRL3 SLAMF8 SLC25A5 SLC8A1 TM6SF1 TMBIM4 TMEM70 TNF

Column: DataSheet_1.docx-2-Cluster_14_2
Caption: COPD patients (GOLD stage II) (n=4). Clinical information on the patients is shown in **Table S1**  Click here for additional data file
Genes (26): ABHD2 ARRB2 ATP1B1 ATP5PF BANF1 BST1 CAMK1 CHP1 ERP44 ESD GBP1 HM13 INSIG1 ITM2B MYD88 NECTIN2 NFKBIE PRAM1 RHBDD2 RIPK2 RNASET2 RNPEP SDCCAG8 SMS UBE2D1 UQCRC1

Column: DataSheet_1.docx-2-Cluster_14_3
Caption: COPD patients (GOLD stage II) (n=4). Clinical information on the patients is shown in **Table S1**  Click here for additional data file
Genes (26): ACTB ATP5F1C C1orf54 CAT CRTAP DEGS1 DUSP23 DUSP6 FUCA2 HLA-DOA HVCN1 ITGAX KDELR2 KDM6B KLF10 LSM6 NFKBIZ PEPD PPA2 PRCP PRR13 SHTN1 SKAP2 SORT1 TPI1 WARS1

Column: DataSheet_1.docx-2-Cluster_14_4
Caption: COPD patients (GOLD stage II) (n=4). Clinical information on the patients is shown in **Table S1**  Click here for additional data file
Genes (23): AHR ARL6IP1 ATP1B3 ATP5MJ CAMTA1 CMTM6 EIF4E GUSB HSD17B4 MEF2A NAPRT NDUFB5 NFKBID PLEKHO1 PSMB3 QSOX1 REEP5 RNF181 SAT1 SLC25A19 TBXAS1 TCIRG1 YBX3
